Paper: PMC11277900
Gene lists read by software from the paper's tables and supplementary files (Rummagene). Names were converted to human gene symbols, whatever the organism studied; row order is not kept.

Column: jcm-13-04218.nxml-Table_2-Unnamed_0
Genes (5): IL4 IL6 TNF IL10 IL7
